Source: Rummagene, which extracts columns of genes from supplementary tables. Genes are given as human symbols even where the study used another organism, and not in the table's order.

Genes (11): CREBRF, DPF3, F3, FOXF1, HMGA2, ITGA6, KLF9, MXI1, NFE2L2, SEMA7A, TSC22D1
Column: JEM_20220126_TableS2.docx-0-Table_S2_Primer_sequences_for_qRT-PCR
Caption: gene GAPDH using the comparative ΔCT method. The primer sequences used were listed in **Table S2**  lists primer sequences for qRT-PCR  Click here for additional data file

Paper: PMC9391950
